Gene lists read by software from the paper's tables and supplementary files (Rummagene). Names were converted to human gene symbols, whatever the organism studied; row order is not kept.

Genes (35): TM4SF18 SAMHD1 AKR1C1 RDH11 TMED5 SRGN AOX1 GPT2 ENPP1 CHAC1 TIMM17A PRDX1 FKBP14 CNN3 STYK1 PGAM1 RBM24 CCDC160 OSBPL6 CLU TSLIG3A ADI1 UCHL3 ITGAE GSTM3 PRRG4 PGAM4 F2RL2 SCD ANKRD1 HSPA4 ADGRE1 DNAJA1 PCCB BCAT1
Column: can-24-0529_table_s5_suppst5.pdf-0-Genes

Genes (35): HK1 POMP UQCR10 MRPL50 AKR1C2 SLC6A9 MAGEA6 HMOX2 NAP1L5 CAPZA1 DLD TSPAN13 GCNT2 AKIRIN1 AAGAB ME1 SPTLC3 SPRTN TRUB1 OAZ1 SLC25A30 UQCRFS1 RAB23 HYOU1 NDUFB3 LDLRAP1 AP1S3 MPV17L2 DCUN1D5 TOMM34 MYDGF TNFSF9 VDAC1 HIGD1A AIFM1
Column: can-24-0529_table_s5_suppst5.pdf-1-SLC31A1

Genes (30): VTA1 SEPHS2 PKM SEC61B USB1 SPR SYNGR2 PLEKHB2 TAF13 PRR13 GDE1 CDC42 SYBU NNMT UBE2L3 SMIM3 BAK1 FBXO33 RP2 RIPK2 YWHAG ANXA6 PSMB5 KIF3C TMEM167A QDPR LSM1 AP2S1 MSRB1 TSLIG1
Column: can-24-0529_table_s5_suppst5.pdf-2-VDAC1P3

Genes (25): KCNIP2 PITPNM3 SBK1 PLA2G6 HSF4 DET1 AMY1C AMY1B TFAP2E ARTN AMY1A FAAH FAM167B SALL4 FOXO1 AMY2A PRRT2 ACRBP CNKSR1 SPATA25 TAS2R4 CARF MUC20 AMY2B GABBR1
Column: can-24-0529_table_s6_suppst6.pdf-0-Genes

Genes (25): CCDC57 SPRY2 EFCAB13 ANKRD23 APBB3 CACNG8 FAM229A UBAP1L ZNF333 JMJD7-PLA2G4B PAN2 CD22 ADAM8 MAPK13 FZD1 LYPD1 PILRA DRICH1 ZNF34 ZNF337 TRIM66 ITGA10 ATG16L2 ST3GAL3 NAIP
Column: can-24-0529_table_s6_suppst6.pdf-1-RAB4B

Genes (23): RPL13 SZT2 PPP1R3E GOLGA8A RPL37 CAPRIN2 PABPC1L RPS18 NPIPB15 CATSPER2 LENG8 WNK4 CDK5RAP3 CLDN15 RPL12 MYH3 TRIM52 MAN2C1 PHC1 DNHD1 CCNL2 ERMARD WDR27
Column: can-24-0529_table_s6_suppst6.pdf-2-TPH1

Genes (24): RPS4X SPTB RPS27 PPP1R15A VMP1 RPL18A RPL29 MSANTD2 NPIPB5 KANTR LIME1 RPL10 RPL4 RPS6 RPL3 DDX39B ACVR2B DMTF1 ANKDD1A STRADA PIM1 ANKMY1 ZBTB12 ANXA2R
Column: can-24-0529_table_s6_suppst6.pdf-4-CREB3L4

Paper: PMC7617193
